Paper: PMC9278650 (part 3 of 4)
Source: Rummagene, which extracts columns of genes from supplementary tables. Genes are given as human symbols even where the study used another organism, and not in the table's order.

Column: Data_Sheet_1.XLSX-genes_in_other_modules-black
Caption: 1, discovering 26 gene modules (Figure 1A, genes in each module were listed in **Supplementary-Data-Sheets.Xlsx**)  Click here for additional data file
Genes (571): PGAP6, CABP1, HDAC5, SNCG, TRIB3, REEP6, PEX10, KRT32, NOL3, DFFA, LONP1, BCAS1, LRCOL1, MIGA2, RAB40C, TPRA1, ZNF205, TBCB, GPX7, OPN3, UBXN1, H2BC13, MRM1, H1-4, ASPSCR1, DALRD3, SNTA1, SERPINA5, AGFG2, SPEF1, FAM110D, ZBTB7B, PIM2, IRF2BP1, PTPMT1, H4C3, PWWP2B, KLHDC8B, PUF60, SLC52A2, ANTXRL, RIOX1, NYAP1, PPM1F, SH2B2, POMC, GLMP, PCBP4, CCDC85B, ARMCX2, ZNF74, STX10, ERI3, WDR13, B3GALT4, PORCN, NEURL2, EFNA1, FPGS, SGTA, CD99L2, FDPS, SAP30, ZBTB3, ANTKMT, HRAS, PDXP, MAPK3, ZNF771, TMED1, PAOX, UCK1, RAB35, TSSC4, TUBGCP2, GFUS, PRSS36, RIN1, P2RY6, ENKD1, AHCY, CRB3, ZSCAN18, E4F1, CPLANE2, PTRH1, KLHL22, PRELID3A, NF2, TMEM161A, LZTS2, RNF166, SHMT2, MIEF2, CDIPT, DVL1, HIP1R, DNAJC5, MOSPD3, MVB12A, B3GALT6, KATNB1, RPS6KB2, PRPF6, RAB43, ZNF446, EDN2, SPHK2, VMA22, MAP2K2, FBXO44, CHLSN, AGAP2, RNF151, INTS11, VPS16, SMG5, SPTBN4, PLD3, MAPK8IP1, PATZ1, B4GALT7, EML2, PPP1R3F, ZNF787, CLN6, DUSP26, FBXL6, MTFP1, PKM, SEC13, PELI3, ARHGAP36, PPOX, PIP4P1, FBXO21, CTU1, TAB1, ZNF324B, LBH, H4C1, ATG4D, NRROS, KAT8, XYLT2, ADCK2, TFAP4, NUDT22, KLHL34, YIPF3, PKP3, TMEM250, APBB1, MANEAL, CAPN1, DGCR6L, UNC119, ARMC6, MFNG, GTPBP3, NRN1L, ZNF775, ZNF76, PPP1R26, SIVA1, ADRM1, GNA11, NACC2, VPS52, LHPP, WFIKKN2, LYSMD4, CAPN10, SURF6, TIPE1, FAM3A, EXOSC2, RBCK1, TEX264, NHLRC1, ZDHHC12, ZNF219, DNAJB2, ZNF513, PSMD8, TSPO, RNF126, CAND2, FBXL14, HACL2, AKR1A1, C14orf180, PFN1, POLRMT, SLC2A6, LDB1, MYH7B, RHOT2, CRIP2, NAIF1, CYB561D2, FAHD1, CCS, RTL8C, GRK2, R3HCC1, MED29, MTA1, GALNT4, MEN1, TESMIN, EIF3F, RAB42, TIMM29, UBXN6, HOGA1, TUT1, KIF1C, ZNF622, CEP131, SNX17, PCYT2, ZBTB17, SPSB3, OXLD1, ABCB9, XKR8, ISOC2, FBH1, USP5, RPS6KA4, RABL6, FUCA1, TSR2, NME3, ORAI3, CENPB, BLOC1S4, LRWD1, POLR2E, FAM50A, ABHD17A, H1-2, PEX16, MOB2, RBM38, CNPPD1, PPP4C, RPUSD1, NR1H2, ZBTB45, NUDCD3, SIX5, ALG1, TIGD5, USP19, RRP9, FXR2, TAF10, SLC2A4RG, IMP4, UNC45B, NLRX1, ADRA2C, ZNF688, ADPRS, TMC6, TRAM1L1, TMEM129, LSM14B, SNPH, TRIM28, ST3GAL3, CALHM4, MAN2B1, NOC2L, BRAT1, KLHL30, FBXO27, RBM42, DEF8, CIAO3, EXOSC6, DNPEP, YJU2, OVCA2, S1PR4, CYB5R1, AP5S1, TEX22, ZDHHC24, MCRIP1, PTPA, ARFGAP2, ADCK5, SLC35E4, CABP4, EEF2, FASTK, COPE, MAP3K11, CMTR1, IL11RA, NUBP2, ABHD12, H2AC20, PDF, DYNC2I2, CBS, UBTD1, TMED8, C19orf25, TRAPPC6A, CCHCR1, POFUT1, SHARPIN, GPRC5C, EIPR1, THEM6, CLTB, DOLK, GTF2F1, SPNS3, C8orf82, PPP1R35, C3orf18, TMEM259, SLC66A1, RASSF7, NR0B2, CORO6, ZGPAT, RCCD1, REPIN1, SUMO3, BRI3BP, NINJ1, FADD, DCAF5, TSSK6, C16orf86, RCC1L, MIB2, H4C5, CDKN2D, LRFN4, H4C9, FAM110A, MVD, FBXL15, ZNF764, PHETA1, RANGAP1, STK11, ZFPL1, TMEM238, INPPL1, ECE2, GALM, PGAP3, MON1A, NFKBIL1, DDX23, PRKCSH, NAT14, NECAB3, WRNIP1, RPS19BP1, HDAC11, JMJD7, ZNF696, C11orf21, MPG, SLC66A2, COX19, CDK16, PLCXD2, USF2, H4C16, NR2F6, BBS2, YDJC, MCRS1, TMEM219, BFSP1, LYL1, GET4, GIPC1, RHBDD3, QPCTL, WFS1, FKBP8, RGS19, PSMB10, DHX30, HGH1, ZNF517, OAZ1, MAF1, STK16, ACD, FAM53B, CXCL3, APOC1, SLC27A1, FOXD4, GPN2, VCP, AAMP, POLD2, BTBD6, BRF1, UBL4A, EBNA1BP2, KHK, PPFIA4, STK25, FBXO31, SLC2A8, MYADML2, C16orf95, CLDN23, STRN4, MBD3, TMEM86A, PIGT, RABEP2, FBXW5, SCRN2, BORCS6, PPP2R1A, LIN7B, FRAT1, B4GALNT3, SOWAHD, PPP1R12C, RNH1, AIP, TSEN34, ATP6AP1, DPP7, SHISA4, RPS6KL1, FLOT1, UBE2J2, COMMD4, AQP5, DMPK, H3C13, KIAA2013, RBM10, ALKBH4, HAUS5, TSPAN32, KIF17, CCDC71, LRPAP1, TMEM222, NRL, YIF1A, ZNF444, TP53I13, NOXA1, ANXA6, SIRT6, RUVBL2, CCND3, NELFB, LRRC45, RXRA, CTSA, TSR3, TMEM52, ASB13, PPP1R37, PPP1CA, ACTR1B, TPGS1, TAOK2, DDRGK1, PYCR2, ZBTB22, RAB1B, TREX1, SELENOH, ZBTB42, PUSL1, SCARF1, MRI1, TMED4, ABAT, JPH2, PLSCR3, MAMSTR, DPP3, PRADC1, PYCR3, DIPK1B, RPUSD4, MLEC, ARID3A, METRN, H2AC12, SLC38A12, ABCG4, PLEKHH3, ZFTRAF1, VPS51, BOP1, AARS2, FBXW9, IGSF8, ZNF747, CD302, LARP6, AIFM3, EEF1D, TCAP, NCAPH2, PWP2, DOHH, P4HTM, MPST, CLPB, GCC1, GPS1, HPS6, SLC25A39, AKT2, PRPF31, ALDH4A1, GLI4, TSEN54, H3C4, DPH1, PGPEP1L, ASL, SLC39A1, OGFOD3, EFCC1, B3GNT8, TANGO2, TKFC, NUDT3, POLM, LRRC41, C1orf35, TMEM9, SNAPC2, RENBP, SLC25A29, ST3GAL2, MAP3K10, PSMG3, PRR22, TMSB15A, PACSIN3, CCM2L, LMNB2, C19orf73, DLG3, PSAP, ALDH3B1, THRA, TOMM40, BAP1, FRAT2, SDHAF1, ADIPOR1, ESRRA, TMEM160

Column: Data_Sheet_1.XLSX-genes_in_other_modules-magenta
Caption: 1, discovering 26 gene modules (Figure 1A, genes in each module were listed in **Supplementary-Data-Sheets.Xlsx**)  Click here for additional data file
Genes (484): PSEN2, MRM2, UQCR11, METTL2A, NPM3, ZNHIT1, HSF1, CCNQ, MAGIX, NEDD8, USE1, CNBP, TPPP2, EPDR1, GSR, RBX1, ERICH6, NME1-NME2, VPS37D, DCXR, TTLL1, ELOF1, PACRG, ANKZF1, LAMTOR2, AKAP8L, GALT, ETHE1, SMARCD3, PHF5A, TBCC, NDUFS8, COPS4, DPCD, HDAC1, GAMT, APRT, ECHS1, MMAB, PHB1, SNRPD2, MSRB2, IFI27, EMC4, ARL16, PRKRIP1, GSTP1, SNAPC5, SNAPIN, PEX19, NDRG2, SNRPB, PMPCA, LRRC20, PSMG4, AMDHD1, RPAIN, IMP3, COA3, MICOS13, POLR2C, CTSL, NHP2, MRPS7, TNNC1, MRPL49, TTC38, TARBP2, PLEKHJ1, COX8A, DHTKD1, COQ4, ISM1, IZUMO4, BUD23, SDF2, ARL2BP, THAP7, PTGES2, MB, CAPNS1, CISD3, ALDH2, GPANK1, THAP3, HSD17B10, ABT1, ZMAT2, TMEM101, DNAJA2, REXO2, CUEDC2, TRAPPC3, IFT22, XRCC1, ICAM4, TMEM14B, TSGA13, TMEM205, YIF1B, PSMB4, ARF5, IFT70A, USF1, GFAP, PIAS4, ANKRD39, MED11, C1QBP, NDUFB8, TUSC2, MPDU1, TIGD6, G6PC3, NOL7, POPDC2, ZNF830, CETP, TOMM40L, UBB, MRPS11, MRPL28, CCT7, G0S2, ROMO1, ERP29, TIMM50, PRRG2, EXOSC4, ELOB, MIEN1, GPATCH3, H1-1, TMEM18, SIAH3, TMEM42, ATRAID, OSCP1, FAM50B, EEF1A2, RIIAD1, ALKBH7, NIPSNAP1, LDHB, MAPKAP1, RTCB, MRPS18B, TXNDC17, SOD1, NUDCD2, KRABD3, IFI27L1, UQCC2, DHRS13, CNDP2, NDUFAF3, ROGDI, ZNF485, DHPS, FDX2, CDC34, PSMA7, PEBP1, RAB11FIP4, RTN4RL1, PPP1R16A, ELP5, FARSA, NUBP1, MRPL53, WDR83, ZNF625, FASTKD4, MRPL55, ACADVL, ABHD11, LAGE3, PLIN5, UBL7, ZNF408, ZNRD2, TRIR, COX7A2L, PSMB5, EIF3G, DIS3L, CZIB, TRUB2, CRYM, COX7A2, MRPL14, MYL6B, TLE5, ADPRHL1, TUFM, SLC61A1, COPS7A, PRDX5, L3MBTL2, CALM3, GPX4, RPP25L, HNRNPF, PPIE, H4C13, DBR1, URM1, BORCS8, VPS72, RAG1, CCDC106, NANS, PRKAG1, MRPS26, SSNA1, PHF23, POP5, WDR74, SNRNP25, LAMTOR4, ANAPC11, TRAPPC4, SLC50A1, ANAPC16, TFPT, PSMB1, PHB2, DAPK2, GFER, TPI1, PSMD4, MROH7, ADSL, DRAP1, PSMD13, METTL23, KIF25, MCRIP2, REX1BD, SWSAP1, ZDHHC4, TIMM44, DTD1, MEA1, MRPL41, FITM1, LTA4H, TUBG1, MTCH2, EIF3L, COX4I2, TMEM187, AP2S1, RPS26, CRYL1, PIN1, KARS1, GPRASP2, PCCB, SLC25A10, POP7, RFXANK, FRS3, MAGEF1, S100A14, TIMM17B, MTX1, FIS1, C6orf47, SUGP1, CYB5B, ELP6, PPP1R8, TSPAN4, CCDC12, HDDC3, PSMC1, UBAC1, HINT2, CNTN1, ACOT2, MESP1, VPS25, MGMT, ALDOC, PSMD14, C19orf47, SIRT2, RNF181, NUDT1, NOPCHAP1, C20orf202, TMEM26, GEMIN6, GET3, LRIT1, AUH, MEIS1, ZNHIT3, MAGT1, MRPS5, H2BC11, DRG1, ZNF524, SLC39A3, AURKAIP1, EIF4B, SNRNP35, ETFB, TRAPPC2L, SLC25A38, MRPL10, COX10, C19orf53, METTL26, FLYWCH2, BRF2, WDR25, ZNF768, HOXB7, DNAL4, IGBP1, TOMM22, BCAT2, MCAT, TSPAN33, C1orf53, SYNGR2, SPMIP6, RUVBL1, CCNF, DPM3, PCGF1, PCBD2, PDHA1, YBX1, MRPL17, GCDH, ACOT4, TMEM203, FAM174A, LSMEM2, PRKAR1B, SURF2, PSMB3, MRPL34, DIABLO, EIF3H, CHCHD2, CIAO2B, FXYD1, TIMM22, MLST8, MCM2, PAM, SIGIRR, PSMA2, DNPH1, PANK4, COPRS, CDPF1, GSTO1, NDUFA11, TIMM17A, MRGBP, ECHDC3, GPS2, CEP85, PITHD1, GRHPR, MRPS16, ICAM3, NUDT16L1, ERVV-1, TALDO1, PSMB6, POLR2J, TMEM256, SGCA, NPRL2, CFAP20, CDC37, NDUFAF8, NSUN5, TIMM13, GSTZ1, ZNF239, MOAP1, SAC3D1, NUTF2, SMUG1, RFC2, H4C2, HSD11B1L, FKBP2, BABAM1, ACADS, MVK, RNF220, NELFE, ARMCX1, RPL3L, APH1A, U2AF1L4, IAH1, AGTPBP1, DGCR6, DAND5, NOSIP, ACOT8, ATP5MG, TRMT61B, BCS1L, MRPL18, ZNF691, MOGAT1, MYG1, SLC25A11, TRMT112, TMEM14C, RTF2, IVD, NANOS3, GABARAP, AFMID, ATG3, CCT3, B3GNT7, MPC2, SELENOW, EI24, PRMT1, JPT1, THAP4, PRSS56, QTRT1, ISCA2, COA4, MRPL23, SCAND1, UROD, PICK1, LAMTOR1, MRPS34, PSMC3, KLHDC2, ACAD8, C1orf50, AKIP1, RILP, MRPL20, PSME3IP1, ATPAF1, TMEM59, PNKD, DYNLRB1, TAF9, BSG, EIF3I, CLPP, SPAG8, RAB26, LYPLA2, TMEM88, CD79B, ALKBH6, CHCHD5, ADH5, VPS4A, EIF4H, ATP6V0B, PMF1-BGLAP, NDUFB7, LSM4, PGAM5, PARK7, ARL6IP4, SLC20A2, DUS2, SMIM20, TMEM208, SAP30BP, HRC, TARS3

Column: Data_Sheet_1.XLSX-genes_in_other_modules-purple
Caption: 1, discovering 26 gene modules (Figure 1A, genes in each module were listed in **Supplementary-Data-Sheets.Xlsx**)  Click here for additional data file
Genes (304): CDH2, LRRC57, ARHGEF33, ARHGAP26, SCN5A, LIN7A, MAST2, LARP1, JUP, ZNF275, SLC1A3, FBXL18, SLC12A6, SF3B4, DIP2C, PHF10, AGO1, FICD, OSBPL6, CD24, SEMA4D, STAT3, RALGPS1, ZNF749, MAN2A2, PREP, SYNE2, LRFN3, PCDHGA4, CYFIP2, KCNA2, ARHGAP31, ZXDB, KIAA1958, PCDHGA10, MADD, GDF11, PDZD8, IQSEC1, PCDHGA1, USP21, C9orf153, HGFAC, RAB5B, AKAP6, ENTPD2, PDE4A, MAP2K3, SLC10A1, RMI1, TRAPPC9, PDPR, SMCR8, PCDHGB1, BLTP3A, ANKRD52, FAM222B, PLEKHM3, PRPF8, PPM1L, TPP1, UBQLN4, TMEM81, EIF1, GBF1, CAMTA2, MEF2D, SORBS2, PRDM16, MUC20, BRPF3, PCBP1, RTL8A, CDKAL1, NBEA, POLR1A, SPATA31H1, NKAIN2, LDB3, PCDHGA3, DENND4B, MIER2, EPAS1, CELSR2, LMLN, GTF3C4, CREB3L1, PCDHGB5, HIRA, B4GALT5, MAPRE3, FER1L5, PSMC5, ANKS1A, ADRA1A, TNKS, C10orf71, MCTS2, NPEPPS, CASTOR2, TMEM8B, ADCY9, BCL9, FAM120C, IKZF4, THSD4, BCORL1, UBE2O, MIDN, GSK3A, DAG1, PRMT2IP, RREB1, TEAD1, TRAPPC1, PCDHGA6, SLCO3A1, RFX1, SV2B, KIF1B, PMEL, ATP1A2, AURKC, ZBTB39, PPRC1, PPP1R10, HERC3, TSHZ1, PRKDC, SLX4, MAST4, SEMA4B, FBRS, RAVER1, ABCC5, FOXK2, JADE3, ALDH7A1, CEP104, SRPRA, MGAT5, DMTN, HIVEP3, MYADM, SSBP3, MTF1, SDK1, TECPR2, EFNA5, C1orf226, WNK2, PPP1R13L, TMEM201, UBQLN2, MDN1, TMPPE, GATA4, RAB7A, CMTM4, SNX19, PPARD, PCDHGA7, DCAF1, TECTA, CCDC92, CABLES2, RGS6, CD276, IGHMBP2, PCDHGB4, ANKRD28, ZNF398, C22orf31, WIZ, FBRSL1, PCDHGC4, LRIG2, GPR17, NOS1AP, EPB41L4B, EHMT1, KLHL26, MICAL3, SRP68, PCDHGC5, CELSR1, CRYBA1, PRKACA, SAP130, PCDHGB3, VARS1, DDI2, HEG1, CCDC93, PCLO, EPN1, GPHN, LIMS2, ZNF865, SLC7A1, TP53INP2, ATP11A, NPTXR, PCDHGA9, EIF4G1, ASIC3, COPS6, EIF4EBP2, TPRG1L, ATG2A, DOP1B, C11orf42, CCDC9B, IGF2R, VPS13D, ANK3, PCDHGA2, OSBP, TPCN1, PLAGL2, HRH2, MECP2, DYSF, MARK2, ENTREP3, PODXL, TTI1, ZNF808, NHSL3, CHTF8, RAI1, CACNA2D2, RPIA, CDS2, BYSL, BCOR, XAB2, NAF1, UBE4B, EPS15L1, ADGRL1, FOXJ2, EXTL1, WWC3, ADAMTSL4, H2AZ2, ACTN2, SLC38A7, RNPEPL1, PSME4, GGT7, RBM20, ZNF319, MAPKAPK2, TACC2, AAK1, SLC22A15, PABPC4, CASZ1, CNOT1, TMOD1, TEX261, PCDHGA11, PLXNB1, C5orf47, USP31, HUWE1, NCSTN, VPS13A, JPH1, ARNT2, FAM120A, CACNA1C, POMT2, GPR52, QRICH2, GNAO1, PCDHGA5, HERC2, FYCO1, ATP6V0C, PDZD2, RNF208, DNAJB7, FN3K, PITPNM2, DOCK3, AMMECR1L, CDON, ACTMAP, PKP4, ZSCAN23, S1PR3, CHD7, SRM, CDK18, HIF1AN, ZNF142, WNK1, PHKB, LRBA, ZSCAN22, ABHD4, GBX1

Column: Data_Sheet_1.XLSX-genes_in_other_modules-greenyellow
Caption: 1, discovering 26 gene modules (Figure 1A, genes in each module were listed in **Supplementary-Data-Sheets.Xlsx**)  Click here for additional data file
Genes (290): SH3GLB2, ALDH3A2, NHLRC4, SNN, ALDH18A1, TMEM234, COMT, SACK1G, OS9, CCDC137, CAPS, CAVIN3, CLPTM1L, GRK4, TNK2, LBX2, INO80E, STING1, COPG1, RETREG2, ANKS3, C16orf89, FOXS1, PGM5, C1QTNF6, DBNL, FBF1, FUOM, TMEM231, COLEC11, SUMF2, NAB2, PLEKHB1, NES, TUBB6, SNRNP70, VMAC, LAS1L, APOL2, SHC4, VSTM2L, CNPY3, NUDT18, PEPD, CIMAP1B, C2orf81, TBC1D22A, EPHB3, DCTN1, NUDT16, PI4K2A, YKT6, GUK1, RIC8A, CITED1, CIMIP5, CD63, PAQR4, ODC1, EFEMP2, PPP1R15A, ATOSB, ROM1, EVA1B, RRAS, CCDC102A, HK3, PTTG1IP, DHX58, TMEM175, F12, CLDND2, PGLS, ARHGEF9, MELTF, LSP1, CTSZ, RGS14, HSD3B7, SRCIN1, APLP1, PRR7, NFKBIE, CDK10, IFI27L2, BAX, TRIP6, ARVCF, DOK1, ST6GALNAC6, CCDC8, ECEL1, AKT1, ITPA, ZNF541, FTSJ1, ZNF346, VNN1, SLC25A1, TMCO4, IL34, MAGED2, SOWAHB, TRAFD1, NT5C3B, PES1, DDB1, GNPTG, SMIM29, BSDC1, F7, PYCR1, SDF4, TMEM72, TRIM41, ZFYVE21, GINS4, RASSF10, KCTD17, SLC25A45, GNAZ, CACFD1, LDLRAP1, ZNF557, SERPINF2, CAMK2G, SCIN, DRP2, SAMD1, ASGR1, B4GALT2, PODXL2, RNF215, CC2D1B, HMG20B, RAB32, ICAM5, GSC, CENPT, ST14, NT5C, PLEKHG3, TRIM65, CLEC11A, ESPL1, PPP1R16B, NAT9, SLC39A2, NAAA, GRIPAP1, MGARP, TMED9, PIH1D1, FBXO41, PCSK1N, SNX8, CD151, GAL3ST4, DUSP15, SHC2, RIMS4, PRSS27, P2RX5, RGS3, GATD1, KCTD11, CHMP1A, RFX5, CNP, PIF1, P3H4, KXD1, HDGFL2, BBLN, APOE, LENG1, DEGS2, FBXO2, EPHX3, H4C8, PGGHG, P2RX4, KCNK15, SPACA6, PNKP, DVL2, ST6GALNAC5, SLC39A7, WFDC3, TRIM35, SLC6A9, LCN12, U2AF2, CLASRP, ICMT, CHMP6, KIFC3, RNF216, NRBP2, VGLL4, RETREG3, GDI1, NICOL1, HTRA1, CREB3, TBX2, GOLGA2, SLC39A4, HPD, CLTCL1, C5AR2, RELL2, USP35, ZNF19, HOMER3, ACBD4, PEX11G, ARAP1, PRELID1, PFKFB4, TMED3, DHDDS, PPP1R14B, RABAC1, SLC43A2, BCL2L2, MAN1B1, FAM181B, AGT, KIF4A, YIPF2, HRCT1, ORMDL3, EMC10, TMEM80, ENO1, HSD17B14, TCTA, SCN4A, PLIN3, STOML1, ARHGEF37, ZFAND2B, ZNF668, XXYLT1, AP2M1, RNF182, SNX21, PHLDB3, PDLIM2, MMP17, COX6A1, HOOK2, CCDC89, HAUS7, PHLDA3, NEIL2, ITIH4, ZNF157, NKAIN1, SLC39A13, MAD1L1, WIPI1, C1orf122, NLE1, KCNF1, PDZD7, ZNF425, RETSAT, POLD4, ATG13, PARP3, PGPEP1, NFKBIB, ATP8B3, DLK2, MRNIP, GBX2, PYGB, MELK, SYNC, DNASE2, PGAM1, TXLNA, TRIM26, GLTP, LASP1NB, APCDD1L, CBLN3, GAS6

Column: Data_Sheet_1.XLSX-genes_in_other_modules-tan
Caption: 1, discovering 26 gene modules (Figure 1A, genes in each module were listed in **Supplementary-Data-Sheets.Xlsx**)  Click here for additional data file
Genes (274): VAMP5, CLN5, RPL39, SMOX, RPL38, OMA1, UBXN2A, RPL18, RPL10, B2M, EAPP, CEP57, RPL7, RPL10A, RPL32, MRFAP1L1, C1QTNF9, IFNGR1, DZIP3, RGS10, RPL29, TCEAL3, USP16, PRDX4, NPM1, PFDN5, VRK1, RPS27, TCEAL4, RPL13, CASP6, OST4, RPL36, CBX3, RPS12, CCDC32, GIMAP4, OTULINL, RPL23A, PRR13, DARS1, RPS11, RPL35, DHRS7, NUB1, RPS28, NELFCD, HNRNPDL, TCEAL5, GIMAP1, MACIR, GIMAP7, LSM1, TMEM107, RPS18, UFSP2, RPL37A, THAP12, GIMAP6, KNOP1, LAYN, FAU, SSR2, RPL27, RPL9, RPS23, EEF1AKMT1, PHPT1, CHMP4A, PRTFDC1, EEF1B2, MAGEH1, TLR3, PAFAH1B2, TSPAN6, RPL11, CFAP36, C12orf57, ARPC3, RPL37, TXNDC12, ING4, EEF1G, GSAP, SRD5A3, HMGB1, MYCT1, SNX4, NENF, POLR3GL, UBA52, DSCC1, CAV2, SMIM10, GMFG, RARS1, RPL5, ARL6IP1, CETN2, LARP7, RAD54B, UTP6, HMGN4, RPS15A, RPL8, RNF13, RPS8, HMGN3, NRAS, DNAJC8, PPIG, TPPP3, RPL15, CCT6B, BLOC1S2, PDCL, GATC, MGAT4A, TMEM14A, GLOD4, TDRD3, FAM32A, RPL6, CLEC3B, RPL41, PRSS33, THG1L, TCEAL7, RPL26, COMMD6, RETREG1, FCF1, SERPINI1, RPL22L1, DCK, ZNF658, RPL34, RPL30, UBE2L3, SCTR, FBXO4, RPS4X, RALB, DYNLT2B, NUP54, EDF1, GOLGA7, CCT2, PPIA, RPL4, TOMM20L, ABCC11, VMA21, LSM7, IFT57, RPS7, CHURC1, RPL35A, OAT, NXT2, NAT1, CFDP1, MFAP1, PHF11, APOL3, PDAP1, ARMCX6, MYL12B, BRK1, HPGDS, SSB, RPS3, CHMP2A, DUSP12, RHBDD1, RPL12, TMBIM4, DENR, EIF3E, GMFB, FBXO36, RPL27A, SEC11A, TMEM182, LYPLAL1, HMGB3, RPL23, RPS29, PAF1, MRPL54, SLC16A14, ZNF468, TMEM50A, TPT1, IDNK, PPP1R2, RPS3A, CRCP, RPS13, CDKN1B, RACK1, TANK, FIGNL1, CALM2, RPS9, TMEM167A, METTL6, MT1E, HNRNPC, RPS6, ALG5, CARD16, NIPSNAP3A, IMPACT, C9orf78, CCNG1, PPP1R7, UBA2, CLNS1A, TGIF2, EIF2S2, HSBP1, SYF2, ZFAND2A, CCL3, POLR2G, RPS5, DHFR2, TMEM9B, RPLP0, HMGB2, HMGN2, RPL19, GRM4, RPS27A, HNRNPA1, RPL22, ITM2A, ZFR2, HMGN1, LGALS1, NSA2, VAMP8, INKA1, RAB11A, GNG11, RPL7A, IMPDH2, CDC42, SUMO2, LSM6, KIF9, TMCO1, RSL1D1, LY86, RPS24, SNX6, RPS14, TPK1, IK, ZNF22, SMARCE1, OSTC, METTL25, AP1S1, RPLP2, RPL14, ZNF813, DNAI4, SNW1, RPS25, RPL24, TMEM128, PARG

Column: Data_Sheet_1.XLSX-genes_in_other_modules-salmon
Caption: 1, discovering 26 gene modules (Figure 1A, genes in each module were listed in **Supplementary-Data-Sheets.Xlsx**)  Click here for additional data file
Genes (232): PIK3R2, MYO18B, SLC16A5, SLC45A3, SPTB, RPS6KA2, ELL, GGA1, SIPA1, TRPM4, TRIM3, CEP250, ZNF316, UBA1, FAAP100, YBX3, GBGT1, ARHGEF2, INCENP, D2HGDH, GATA6, PIGQ, CLIP2, MBD1, CHPF, ZSWIM9, RTN4RL2, ZNF71, CEACAM21, DHX38, MTSS2, EME2, BTBD2, ABCA7, BCAR1, ZNF526, IKBKG, VPS37C, E2F1, FBXL19, CTDP1, MORN1, TINAGL1, ATXN7L2, SLC25A28, RFNG, BCR, PAGR1, SNAPC4, KLHDC4, KCTD13, DGKZ, TAPBP, COL27A1, KANSL3, CSNK1G2, QSOX1, CAPN15, GBA1, TRIM8, FAM89B, LURAP1, RMND5B, SLC22A17, AP1B1, ZNF496, RNF31, GPR20, TLE2, CORO1B, FAAP20, TBC1D10B, EPOR, SOX10, LRP3, ZNF212, UNC93B1, SGSM3, SUN2, TMEM39B, PPP1R9B, ZNF687, SLC12A4, CCDC9, WTIP, ARFGAP1, INAFM1, ALG12, RGP1, ING5, ITPK1, ALDH16A1, BLTP2, CCDC61, GRN, ISYNA1, MGAT1, EDC4, RHBDF2, ATP13A2, SMAD6, PKN1, PLEKHM2, PEX5, ARSD, BSN, ZC3H7B, MAZ, RBM15B, AP5B1, MTMR4, FOXD2, PLA2G15, WNT10A, FAM219A, PLA2G4B, FBXL8, IRGQ, SEMA3B, ARHGEF25, AXIN1, HPS1, ZNF414, AP3D1, CBX6, FZR1, MED16, CPNE2, RIMS3, IER5, LIMK1, LZTS1, GPR137, ADCY4, TSPAN17, SCRIB, PARP10, SLC10A3, GDF7, GPAA1, PLA2G6, BTN2A1, GAA, NCDN, DMWD, GRK6, CALR, TRADD, ABCC10, SLC49A3, HELZ2, GPC1, MAN2C1, PEX26, MXD4, TRIM47, MFSD12, PNPLA6, SRF, SLC44A2, IRAK1, CCDC142, TYSND1, POLG, MLLT6, PHRF1, TELO2, MUS81, AMBRA1, TCEA2, ZNF358, PRPF40B, ZNF646, PPP6R2, SOCS7, EVI5L, ARHGEF10L, PIGZ, ZNF282, DRC5, FES, FADS3, TADA3, SESN2, WDR59, GLYCTK, RGS12, TLNRD1, HGS, GCK, MGAT4B, AMOTL2, TUBG2, TBKBP1, LEMD2, SPEG, KLHL17, TRIM11, SBF1, SLC41A3, MAPK8IP3, TMEM151A, LRRC4B, CDH24, NDOR1, DUS1L, ANKK1, SSBP4, NEURL4, SCMH1, C21orf58, LYNX1, PGS1, FCHO1, NCKAP5L, UNC45A, SCAP, ACAP3, CYB561D1, DGCR2, LLGL1, SLC25A23, GFOD1, EEIG1, TECPR1, PACS2, INPP5E, TRAF7, CUEDC1, EBF4, KIFC2, C11orf68

Column: Data_Sheet_1.XLSX-genes_in_other_modules-cyan
Caption: 1, discovering 26 gene modules (Figure 1A, genes in each module were listed in **Supplementary-Data-Sheets.Xlsx**)  Click here for additional data file
Genes (225): ZFYVE26, PRR12, PIP5K1C, LRCH4, ARAP3, XIRP1, SAMD4B, MED15, SLC9A1, RAD54L2, PSKH1, USB1, CIZ1, TICAM1, KDM4B, SON, SYMPK, SIK3, ZNF592, MAP1S, RBM19, CRAMP1, ARL10, CENATAC, OLFML2A, SCN3B, CRTC2, ERN1, DAGLA, RPTOR, SSH2, MTCL2, SLC26A8, SETD1A, DOT1L, RIPOR1, ZNF707, PELP1, ATP13A1, GPR135, PRKG2, CTAGE6, SOBP, PRRC2A, SMARCD1, FAM170B, NACAD, ATN1, ANAPC2, SUPT6H, PRKCA, ZC3H3, FHIP1B, NEK9, KANTR, SRCAP, FRY, FOXK1, NOTCH3, RNF123, MIDEAS, TNS1, HYOU1, DHX37, CBX7, GTF3C1, DOCK5, ICOSLG, ARID1B, PHF8, DAB2IP, FLNC, MYO18A, MYO19, PLEKHM1, ARHGAP44, PLXNA1, GNL3L, BRD1, SETD1B, DNAAF9, TIRAP, SH3PXD2A, TPCN2, PHF13, TAS2R41, GNA12, RAB11B, NUP214, EXOG, LRRC66, ATP2A3, SLC9A8, HCFC1, FOXP4, LNPEP, CLEC16A, ASB1, SYNPO2L, ZMIZ1, MOB3A, FHIP2B, SEC61A1, TSC2, ARID1A, BTBD9, PXN, ZBED3, ZNF70, COG7, SUSD6, EFHD1, ATAT1, CIC, PNPLA2, SP2, HSPB6, TTYH3, SYVN1, ANGEL1, SLC17A9, HECTD3, SKIC2, BCL9L, LAMA5, TRIM62, TNPO2, GRM2, ARHGAP23, MNT, BAZ2A, AHDC1, AGO2, BLOC1S3, IBA57, IGSF9B, NFIC, GRINA, ZHX3, RNF44, UBR4, HIPK2, BICRA, PCNX3, MGRN1, NOTCH1, PTPN23, IL18BP, SEC31B, ROBO4, GTPBP1, TCHP, SZT2, NT5DC3, SHANK3, INTS1, ZNF213, PEA15, ITGA7, URB1, SELENON, ZNF445, CSK, PPP6R1, KMT2D, ARHGEF17, FBXL7, VCL, PRDM11, ZNF853, PLEC, ZBTB7A, CABIN1, PRRC2B, ABCA2, RNF26, TMEM214, TCOF1, ZDHHC8, DVL3, SIMC1, ESRP1, ATXN2L, ULK1, ZMIZ2, ZNF777, SMARCA4, TNRC6C, PAK4, RARA, VAC14, SF3A2, SIPA1L3, HGSNAT, PCGF2, MTG1, INSR, ZYX, SEC14L1, WDR4, ZZEF1, REXO1, COL7A1, PDK3, MYO1C, ATF7IP, ANO8, L3HYPDH, SCAF1, SEC16A, SLC23A3, CLCN6, BCAM, CNNM3, CHERP, DNM2, KCNC3, OR52H1, MAPKBP1, KLHL25, KHSRP, NCAPD3, SUFU, KANK2, TMEM8B

Column: Data_Sheet_1.XLSX-genes_in_other_modules-grey60
Caption: 1, discovering 26 gene modules (Figure 1A, genes in each module were listed in **Supplementary-Data-Sheets.Xlsx**)  Click here for additional data file
Genes (153): SMIM7, FABP4, DMGDH, NOP53, CEBPA, NBPF8, GHR, TBC1D14, TRHDE, FAH, GPAM, DEFB132, GYG2, CTNNA2, CSTA, PC, ACP5, PPP1R1B, F10, DUSP4, PNPLA3, MEST, HAVCR2, TUBA1A, HCAR1, TPRG1, CR1, SLC22A2, SSR4, FCN2, CHID1, BOK, CIDEC, LY96, LEP, MGST1, FCGR2C, ADIRF, TMEM37, OLFML3, RHNO1, FFAR4, ACVR1C, PJA1, PCK1, PLAAT5, LAMB3, LVRN, GPD1, COPZ2, ATP6V1E2, ELMOD3, LGALS12, ARHGAP20, ASPNAT, TIMP4, SLC19A3, DTX1, KCTD18, SLC29A4, SGK2, AGAP4, CYBA, PLIN1, KLLN, HHIPL2, KLRG2, OSR1, NWD2, LAMP1, DHRS3, KCNK13, B3GAT3, CIRBP, CDK5RAP3, CIDEA, GPX1, TF, MRAP, SCUBE1, THSD7B, PPARG, HCAR2, BHMT2, PAQR7, SRSF5, STOX1, GNAI2, BIN1, ARPC4, NPC2, SLC7A10, BARX2, TTPA, TWIST1, ERGIC3, BANK1, HEPACAM, CREG1, PTPRF, FAM161B, CALB2, RGS9, GOLGA8O, PFKFB1, SCD, NR1H3, RAC3, HLX, APMAP, TMEM236, PPCDC, TUBA1B, THRSP, NFAM1, LIPE, PSAT1, AGPAT2, FASN, FIP1L1, SLC27A3, CLTA, CKMT1B, BCAP31, KIF19, FCGRT, RBP4, MLXIPL, KCNK3, CERS4, PLIN4, FMO1, FNDC4, KANK4, ADIPOQ, GDF5, TRARG1, LIFR, TMEM167B, PTPN3, SLPI, VKORC1, SLC22A3, DGAT2, NMB, CAMK1, AMN, RPL13A, PLA2G7, S100B, SLC18B1, SRPX, GLP2R

Column: Data_Sheet_1.XLSX-genes_in_other_modules-lightgreen
Caption: 1, discovering 26 gene modules (Figure 1A, genes in each module were listed in **Supplementary-Data-Sheets.Xlsx**)  Click here for additional data file
Genes (152): FGD3, PRAP1, CD48, GRAP2, IRF5, PRKCB, IL2RB, C16orf54, VAV1, GMIP, MATK, ITGAX, CGNL1, PRKCQ, STK10, GPR174, TARP, GNLY, PTPN22, FASLG, SCML4, CARD11, RAC2, RGL1, CCDC88C, COTL1, DENND2D, ZAP70, LAT, APOBR, CCR5, TRPV4, ARHGAP9, CCL4, LIMD2, LY9, ARHGAP30, SLAMF7, NIBAN3, CD2, CTSW, CD3G, CRYBG3, JAK3, UBASH3A, SFMBT2, ZBP1, TAGAP, ADAM8, CD3E, PTPRJ, WAS, IL12RB1, TRAT1, ZNF488, SLAMF1, IKZF1, SIRPG, TMEM106A, LILRB2, KNDC1, PTGER2, FCRL6, RHOH, KLRC2, SH2D1A, GZMH, PLD5, IL21R, BCL11B, CD96, CST7, ADGRG5, LRRC3B, CRTAM, SAMD3, SLC35E2B, MYO1F, NKG7, IL2RG, PTPRC, CD244, JAKMIP1, CD37, IKZF3, CD247, EOMES, SASH3, CD3D, CD5, CD8A, RASAL3, TNFSF14, CCR2, MYO1G, RASGRP4, KCNA3, SKAP1, THEMIS, HLA-DOA, SGPL1, PIK3CD, FGFR1, ZNF831, TBX21, MILR1, SLA2, PARVG, SDC1, CD6, DTHD1, GZMM, SPIB, PTPRCAP, TIGIT, XCL2, RUNX3, SLAMF6, ITGA4, TMC8, DOCK10, ITGB2, CLNK, MS4A1, TNFRSF1B, AIM2, ITGAL, CORO1A, PSD4, LCK, CAMK4, TBC1D10C, LCP2, DOCK2, GFI1, RBP5, HTRA3, PYHIN1, GBP5, BIN2, MAP4K1, SIT1, XPO4, GZMA, PIWIL2, PTPN7, DOCK8, PRF1, ANO9, ARHGAP15, ITK, CXCR3

Column: Data_Sheet_1.XLSX-genes_in_other_modules-lightyellow
Caption: 1, discovering 26 gene modules (Figure 1A, genes in each module were listed in **Supplementary-Data-Sheets.Xlsx**)  Click here for additional data file
Genes (78): SEMA3F, ZNF189, NOS3, HERPUD1, STK35, NAA60, F2RL3, PITPNC1, ELL2, BAIAP2, NR4A3, GTF2IRD1, ZBTB21, RASL10A, SLCO4A1, PLK3, IL27RA, LCN6, TOX2, FOSL2, TMTC1, ARL4C, PPP1R15B, NR4A2, MAFF, ADORA3, KIAA1210, NR4A1, SIK1, XK, BHLHE40, TMT1B, THBD, ADAMTS15, ANKRD37, JOSD1, RASSF1, MYH6, TIGD3, SLC2A3, THEMIS2, KLF10, KLF4, PIM1, ACTC1, SHISA3, AKR1B1, LRRC32, AREG, UBALD1, PDE7A, USP54, HYAL2, NDEL1, JUND, APOLD1, CHST7, ABLIM3, SLC19A2, PKP1, NEDD9, STOX2, INHA, SLC7A8, FAM131A, TOB2, LRRC8A, C8G, DUSP1, ATF3, LCN10, MCF2L, PLAUR, SERTAD1, PAPSS2, GSTM3, TMEM100, JDP2

Column: Data_Sheet_1.XLSX-genes_in_other_modules-royalblue
Caption: 1, discovering 26 gene modules (Figure 1A, genes in each module were listed in **Supplementary-Data-Sheets.Xlsx**)  Click here for additional data file
Genes (86): DAPP1, SLC29A3, FRMD6, RUBCNL, PTPRO, GIMAP2, ST8SIA4, GOLGA8S, MFSD8, NMT2, ETAA1, SP3, GPR34, MARCKS, PRICKLE1, TRIM2, APBB1IP, IGSF6, PLK2, LAIR1, ZNF436, CD84, GAS2L3, IRAG2, LILRB1, VCAM1, CILK1, AHR, ARHGAP12, GCNT1, TNFSF10, RTP4, ZNF43, CASP1, ANXA2R, EOGT, TLR7, SLITRK6, DAB2, PIK3CG, LMO2, BTN3A3, ADAMTS6, HSD11B1, P2RY13, PLEK, TMEM218, HSD17B11, PCDH17, CX3CR1, SAMD9, BLNK, MEF2C, LPAR6, CD180, HERC5, P2RX7, DDX60, ANTXR2, ZNF624, ZNF780A, SCYL3, CYTH4, PRTG, GBP4, NPL, CEP78, SOX4, C3AR1, POU2F2, ADAP2, RASSF9, DYRK2, PLAC8, RBM43, STIM2, TLR1, P2RY12, IFIT2, POLI, FYB1, NRN1, SLFN5, ARHGAP25, SEMA6D, PCDH18

Column: Data_Sheet_1.XLSX-genes_in_other_modules-darkred
Caption: 1, discovering 26 gene modules (Figure 1A, genes in each module were listed in **Supplementary-Data-Sheets.Xlsx**)  Click here for additional data file
Genes (68): CEBPZOS, C6orf120, UQCC3, ECI2, DIO3, CKLF, CISD2, ERN2, GTF2IRD2, C14orf119, DGUOK, CCDC73, TMEM220, ACAT2, RPL21, SVBP, PTRHD1, ZSWIM7, B9D2, SENP3, ALYREF, NIFK, NDUFB2, RPS10, MRPL9, NR2C2AP, UXT, F8A1, ANAPC10, HIGD2B, SPIN2B, SPA17, MAX, ACOT1, ACP2, RP9, TZMP1, DNAAF4, ZNF32, ABRAXAS1, MTFR1L, PAFAH1B3, SUPT4H1, RGPD3, CCZ1, ENHO, ZNF286A, GABPB1, APIP, BAD, RAMAC, CMC2, C15orf61, ZNG1A, RPL17, UQCRQ, TVP23B, MED4, DDX19B, PCNA, HACL1, ZNF155, WDR83OS, ANAPC13, TSPAN31, SLC26A7, ARL2, SRI

Column: Data_Sheet_1.XLSX-genes_in_other_modules-darkgreen
Caption: 1, discovering 26 gene modules (Figure 1A, genes in each module were listed in **Supplementary-Data-Sheets.Xlsx**)  Click here for additional data file
Genes (60): SLC11A1, FGR, LAPTM5, CES1, PRSS35, CYP4F3, TREM1, FFAR2, SQLE, MMP9, HBA1, TREM2, KCNJ15, TLR2, SIRPB1, CLEC4D, FCGR3A, S100A8, CXCR2, SELL, HBA2, ADGRE3, PROK2, FCN1, FCAR, S100A13, FPR2, MIIP, SEL1L2, NLRP12, CHI3L1, LILRA2, CSF3R, ALAS2, HAL, ADGRE2, PPBP, MEFV, NFE2, FCGR1A, SERPINA1, FCRL3, GZMB, CXCR1, S100A12, FPR1, S100A9, PADI4, APOBEC3A, MGAM, CD300A, AQP9, TREML2, FCGR3B, LGALS8, CD300LF, STON1-GTF2A1L, BCL2A1, HSH2D, TRIM58

Column: Data_Sheet_1.XLSX-genes_in_other_modules-darkturquoise
Caption: 1, discovering 26 gene modules (Figure 1A, genes in each module were listed in **Supplementary-Data-Sheets.Xlsx**)  Click here for additional data file
Genes (63): PPP1R3E, SREBF2, HCN4, KLF16, FNDC10, SPNS1, ILRUN, SMPD1, PITPNM1, MYPOP, FOXF1, NFATC2IP, CSDC2, FOXRED2, TOM1L2, ZNF574, TBC1D25, NACC1, ADCY5, SBK1, CLPTM1, ZMYM3, PFAS, PRICKLE3, SLC6A8, TMEM63B, COG1, RAPGEF1, TMEM94, FURIN, INTS5, ZSWIM3, MTMR14, DNAAF5, DEDD2, BAHD1, APBA3, STEAP3, MEGF8, SOX12, PLCD3, GPX3, UBE3B, OBSL1, MUC3A, CASKIN2, RPAP1, LRP4, MKNK2, BAG6, ABCD1, SEMA6C, SOX18, C2CD2L, KCNH2, KCNQ1, ZFYVE19, WDTC1, MYH14, MTOR, SLC41A1, XKR6, ZER1

Column: Data_Sheet_1.XLSX-genes_in_other_modules-darkgrey
Caption: 1, discovering 26 gene modules (Figure 1A, genes in each module were listed in **Supplementary-Data-Sheets.Xlsx**)  Click here for additional data file
Genes (50): H1-10, MREG, RNASET2, CTSO, ITGAM, CFI, UBE2L6, HLA-DMB, SCARB2, FLI1, C1QB, CCR1, RBM47, CD53, HS3ST1, H3-3B, MAF, LYZ, CLDN7, PGRMC1, IRF8, ACP3, CD74, CTSS, PSMB8, LCP1, H2BC12, CBR3, SYK, TPST1, ARHGAP18, F13A1, RAP2B, HLA-DMA, PPT1, CYBB, HLA-DRA, RPP25, LIPA, CXorf38, SIGLEC14, APH1B, TMEM35B, VSIG4, CD68, CTSC, PTPN6, NCKAP1L, GBP2, LRRC25

Column: Data_Sheet_1.XLSX-genes_in_other_modules-orange
Caption: 1, discovering 26 gene modules (Figure 1A, genes in each module were listed in **Supplementary-Data-Sheets.Xlsx**)  Click here for additional data file
Genes (28): SLC7A6OS, PRPH, NOP9, CCDC107, BECN1, TNFSF12, RHOF, VPS9D1, VTI1B, M6PR, STUB1, JMJD4, RIMBP3, EGFL8, KAT5, CACTIN, LRRC14, TRMT2A, EFNA4, THOC6, DEFB124, DDX54, PINK1, MUTYH, EEF2KMT, PDIA6, KBTBD4, P2RY11

Column: Data_Sheet_1.XLSX-genes_in_other_modules-darkorange
Caption: 1, discovering 26 gene modules (Figure 1A, genes in each module were listed in **Supplementary-Data-Sheets.Xlsx**)  Click here for additional data file
Genes (27): MTHFS, TNNI3K, ATP5F1E, CPT1B, GNG10, H3-3A, MOB4, MYCBP, NME2, SNURF, PLCG2, SCLY, PTCD1, CHMP3, EGLN2, MRPS24, AS3MT, TAX1BP3, C18orf32, WBP1, C6orf132, PAM16, KLHL23, CCDC54, AP3S2, HNRNPH2, AARSD1
